Gene lists read by software from the paper's tables and supplementary files (Rummagene). Names were converted to human gene symbols, whatever the organism studied; row order is not kept.

Genes (15): TNF PLAU MBL2 MIF CXCL2 IL6 MYLK IL10 NAMPT VEGFA NFKBIA NFKB1 ACE SFTPB F5
Column: cc7098.nxml--Gene
Caption: 23 original articles, respectively. This allowed us to identify a total of 29 articles [2**1**]  Positive genetic association studies with acute lung injury/acute respiratory distress syndrome susceptibility and/or outcome (by year of publication)SFTPBIL-6ACEPBEFMBL2TNFVEGFMYLKIL-10MIFNRF2CXCL2NFKBIANFKB1PLAUF5

Paper: PMC2592769
